Source: Rummagene, which extracts columns of genes from supplementary tables. Genes are given as human symbols even where the study used another organism, and not in the table's order.

Genes (38): AARS2, AKAP9, ATAD2, CCNE1, CCT2, CDC5L, CDK6, CDKN2B, CEBPB, DLG5, FAM91A1, FBXL20, FRS2, HSP90AB1, IGHMBP2, IRF2, ITGAV, MDM2, MIB1, MTAP, NLGN1, PDHX, POLH, POLR3A, PPIF, RBBP8, SLC1A2, SRF, TRIM4, TRIM44, TSHZ3, XPO5, YEATS4, ZKSCAN1, ZMIZ1, ZNF3, ZNF318, ZNG1A
Column: 12967_2025_6222_MOESM1_ESM.docx-0-Driver_gene

Genes (83): ANGPTL7, ARG1, BTN1A1, BTN2A1, BTN3A1, BTN3A3, CD160, CD200, CD200R1, CD226, CD244, CD27, CD274, CD276, CD28, CD40, CD40LG, CD44, CD48, CD70, CD84, CD86, CD96, CEACAM1, CTLA4, CX3CL1, CXCL10, EDNRB, EGFR, ENTPD1, FCER2, GZMA, HAVCR1, HHLA2, ICAM1, ICOSLG, IDO1, IFNG, IL10, IL12A, IL13, IL15, IL1A, IL1B, IL2, IL2RA, IL2RB, IL4, ITGB2, KIR2DL1, KLRC1, LAIR1, LAIR2, LGALS3, LGALS9, LILRB1, LILRB2, LILRB5, LY9, NRP1, NT5E, PLEC, PRF1, PVR, SELP, SIRPB1, SLAMF6, SLAMF7, TGFB1, TLR4, TLR8, TNFRSF12A, TNFRSF14, TNFRSF8, TNFSF14, TNFSF15, TNFSF18, TNFSF4, TNFSF9, VEGFA, VEGFB, VSIR, VTCN1
Column: 12967_2025_6222_MOESM1_ESM.docx-2-ICP_gene

Genes (85): ADORA2A, ANGPTL7, ARG1, BTN1A1, BTN2A1, BTN3A1, BTN3A3, CD160, CD200, CD200R1, CD226, CD244, CD27, CD274, CD276, CD28, CD40, CD40LG, CD44, CD48, CD70, CD80, CD84, CD86, CD96, CTLA4, CX3CL1, CXCL10, EDNRB, EGFR, ENTPD1, FCER2, GZMA, HAVCR1, HAVCR2, HHLA2, ICOSLG, IDO1, IFNG, IL10, IL12A, IL13, IL15, IL1A, IL1B, IL2, IL2RA, IL2RB, IL4, ITGB2, KIR2DL1, KIR3DL1, KLRC1, LAG3, LAIR1, LAIR2, LGALS3, LGALS9, LILRB1, LILRB2, LILRB5, LY9, NRP1, NT5E, PLEC, PRF1, SIRPB1, SLAMF6, SLAMF7, TGFB1, TLR4, TLR8, TNFRSF12A, TNFRSF14, TNFRSF8, TNFRSF9, TNFSF14, TNFSF15, TNFSF18, TNFSF4, TNFSF9, VEGFA, VEGFB, VSIR, VTCN1
Column: 12967_2025_6222_MOESM1_ESM.docx-2-Emsemble_ID

Genes (85): ARG2, ARID1A, AURKB, AXL, BIRC5, BMI1, BTK, BTLA, BTN3A2, BTNL2, BUB1, CCL22, CCL5, CCR2, CCR4, CCR5, CD38, CD47, CD52, CDCA8, CDK1, CDK4, CDK6, CDK7, CHEK1, CREB1, CREBRF, CSF1R, CXCR1, CXCR4, EZH2, H2AX, HLA-DRB1, HMGB1, HMOX1, IDO2, IFNA1, IFNA2, IFNL1, IL23A, KIR2DL3, LILRA2, LILRA5, LILRA6, LILRB3, LILRB4, MERTK, NCR3, NCR3LG1, NOX4, NR2F6, PAK1, PDCD1LG2, PIK3CD, PIK3CG, PLK1, PRKDC, PTPA, PVRIG, REL, RORC, RRM2, SOX9, SPAG9, SPHK1, SRC, STING1, TDO2, TIGIT, TLR3, TLR7, TLR9, TNF, TNFRSF18, TNFRSF25, TNFRSF4, TNFSF11, TREM2, TREX1, TTK, TUSC2, TYRO3, VDR, VSIG8, WEE1
Column: 12967_2025_6222_MOESM1_ESM.docx-2-ICP_gene_1

Genes (89): ARG2, ARID1A, AURKB, AXL, BIRC5, BMI1, BRAF, BTK, BTLA, BTN3A2, BTNL2, BUB1, CCL22, CCL5, CCR2, CCR4, CCR5, CD38, CD47, CD52, CDCA8, CDK1, CDK4, CDK6, CDK7, CHEK1, CREB1, CREBRF, CSF1R, CXCR1, CXCR4, EZH2, H2AX, HLA-DRB1, HMGB1, HMOX1, IDO2, IFNA1, IFNA2, IFNL1, IL23A, KIR2DL3, LILRA2, LILRA5, LILRA6, LILRB3, LILRB4, MERTK, NCR3, NCR3LG1, NOX4, NR2F6, PAK1, PDCD1, PDCD1LG2, PIK3CD, PIK3CG, PLK1, PPP2R1A, PRKAA1, PRKDC, PVRIG, REL, RORC, RRM2, SIRPA, SOX9, SPAG9, SPHK1, SRC, STING1, TDO2, TIGIT, TLR3, TLR7, TLR9, TNF, TNFRSF18, TNFRSF25, TNFRSF4, TNFSF11, TREM2, TREX1, TTK, TUSC2, TYRO3, VDR, VSIG8, WEE1
Column: 12967_2025_6222_MOESM1_ESM.docx-2-Ensemble_ID

Genes (125): ACVR1B, ANG, ANGPT1, ANGPTL4, AREG, AXL, BEX3, BMP2, BMP6, C3, CCL1, CCL13, CCL16, CCL2, CCL20, CCL24, CCL26, CCL3, CCL3L1, CCL4, CCL5, CCL7, CCL8, CD55, CD9, CSF1, CSF2, CSF2RB, CST4, CTNNB1, CTSB, CXCL1, CXCL10, CXCL12, CXCL16, CXCL2, CXCL3, CXCL8, CXCR2, DKK1, EDN1, EGF, EGFR, EREG, ESM1, ETS2, FAS, FGF1, FGF2, FGF7, GDF15, GEM, GMFG, HGF, HMGB1, ICAM1, ICAM3, IGF1, IGFBP1, IGFBP2, IGFBP3, IGFBP4, IGFBP5, IGFBP6, IGFBP7, IL10, IL13, IL15, IL18, IL1A, IL1B, IL2, IL32, IL6, IL6ST, IL7, INHA, IQGAP2, ITGA2, ITPKA, JUN, KITLG, LCP1, MIF, MMP1, MMP10, MMP12, MMP13, MMP14, MMP2, MMP3, MMP9, NAP1L4, NRG1, PAPPA, PECAM1, PGF, PIGF, PLAT, PLAU, PLAUR, PTBP1, PTGER2, PTGES, RPS6KA5, SCAMP4, SELPLG, SEMA3F, SERPINB4, SERPINE1, SERPINE2, SPP1, SPX, TIMP2, TNF, TNFRSF10C, TNFRSF11B, TNFRSF1A, TNFRSF1B, TUBGCP2, VEGFA, VEGFC, VGF, WNT16, WNT2
Column: 12967_2025_6222_MOESM1_ESM.docx-3-Gene_human

Paper: PMC11895245
